Paper: PMC9873981 (part 4 of 20)
Gene lists read by software from the paper's tables and supplementary files (Rummagene). Names were converted to human gene symbols, whatever the organism studied; row order is not kept.

Column: mmc6.xlsx-BrM73-gene
Genes (2134): AAAS, AARS1, AARSD1, ABCA7, ABCF1, ABHD16A, ABHD17A, ABHD3, ABI3, ABL2, ABRACL, ABRAXAS2, ACAD10, ACADS, ACAT1, ACER1, ACOT9, ACOX1, ACTL9, ACTR10, ACYP1, ADAM10, ADAM32, ADAMTSL4, ADAP2, ADAT3, ADCYAP1R1, ADD3, ADGRB1, ADGRG7, ADGRL1, ADI1, ADK, ADORA3, ADPRS, ADRA2C, ADSL, AFF4, AGAP9, AGBL2, AGFG2, AGO1, AGO3, AGO4, AHCY, AHDC1, AIF1, AIMP2, AK3, AK6, AKAP17A, AKIRIN2, AKR1A1, ALDH16A1, ALDH2, ALDH7A1, ALDOA, ALKBH7, ALLC, ALOX15, ALOXE3, AMELY, AMH, AMHR2, AMN1, AMT, AMY1A, AMY1B, AMY1C, AMY2A, AMY2B, ANAPC16, ANAPC5, ANAPC7, ANGPTL4, ANKK1, ANKRD12, ANKRD13A, ANKRD24, ANKRD26, ANKRD34A, ANKRD35, ANKRD44, ANKRD61, ANKRD9, ANP32E, ANXA4, ANXA8, ANXA9, AP1G1, AP1M1, AP1M2, AP3D1, AP3M1, AP3M2, AP4M1, AP5B1, AP5S1, APH1A, APOF, APOM, APOO, APPBP2, AQP1, AQP10, ARF4, ARF6, ARFGAP1, ARFGEF2, ARHGAP1, ARHGAP11B, ARHGEF18, ARHGEF2, ARID1A, ARID2, ARID4A, ARID4B, ARID5B, ARIH2, ARL17A, ARL17B, ARMC12, ARMC7, ARNT, ARPC3, ARRB2, ASB2, ASCC1, ASF1B, ASH1L, ASH2L, ASIP, ASL, ASMT, ASMTL, ASPHD1, ASPRV1, ASXL2, ATAD1, ATAD5, ATAT1, ATCAY, ATF1, ATF7IP, ATG13, ATG16L2, ATG4D, ATL3, ATM, ATP2A2, ATP2B1, ATP5F1B, ATP5F1D, ATP5F1E, ATP5IF1, ATP5MC1, ATP6V0A1, ATP6V0E1, ATP6V1G2, ATP8B2, ATXN1L, AURKB, AXL, AZU1, B3GALT9, B3GAT1, B3GAT3, B3GNT3, BAG4, BAG5, BAG6, BANF1, BAZ1A, BAZ2A, BAZ2B, BBC3, BBIP1, BCAS2, BCAT2, BCL2A1, BEND5, BICRAL, BIK, BIRC2, BIRC3, BIRC7, BLM, BLMH, BNIPL, BOLA2, BOLA2B, BORCS6, BPY2, BPY2B, BPY2C, BRAP, BRD2, BRD9, BRK1, BRME1, BSCL2, BTBD2, BTG1, BTNL2, BYSL, BZW1, C10orf62, C11orf98, C12orf76, C16orf54, C19orf53, C19orf67, C1QTNF4, C1orf146, C1orf162, C1orf216, C1orf54, C1orf56, C2, C2orf42, C3, C3orf62, C5AR1, C6orf136, C6orf15, C6orf47, C8B, C8orf44-SGK3, C9orf78, CA12, CA14, CA4, CA5B, CABP1, CAMKK2, CAMLG, CAMSAP3, CANX, CAP1, CAPNS1, CARD18, CASC3, CASP10, CASP3, CASR, CATIP, CATSPER1, CAV3, CAVIN1, CBARP, CBFB, CBX3, CBY3, CC2D1A, CC2D1B, CC2D2B, CCAR1, CCDC117, CCDC125, CCDC144A, CCDC159, CCDC163, CCDC17, CCDC43, CCDC62, CCDC66, CCDC87, CCDC9, CCDC97, CCHCR1, CCIN, CCL18, CCL24, CCL26, CCL3, CCL3L1, CCL3L3, CCL4, CCL4L1, CCL4L2, CCNB1, CCND3, CCNE2, CCNJ, CCS, CCT8, CCZ1, CD163, CD164L2, CD22, CD276, CD2BP2, CD320, CD37, CD3D, CD3E, CD3G, CD44, CD5, CD55, CD69, CD70, CD99, CDC123, CDC25B, CDC37, CDC42EP2, CDC42SE1, CDC42SE2, CDH4, CDIPT, CDK11A, CDK17, CDK2AP1, CDK7, CDKL1, CDKL3, CDKN2D, CDR2, CDSN, CDY1, CDY1B, CDY2A, CDY2B, CELF1, CELF4, CENPB, CENPH, CEP19, CEP68, CEP72, CEP95, CERS2, CERS4, CETP, CFAP141, CFAP210, CFAP99, CFB, CFD, CFL2, CFLAR, CGAS, CHAMP1, CHCT1, CHEK2, CHGA, CHKA, CHP1, CHPT1, CHTF8, CIART, CIB1, CIB3, CISD2, CKB, CLEC2B, CLEC2D, CLEC4C, CLIC1, CLIP1, CLK1, CLPP, CLPTM1L, CLSPN, CLSTN1, CLTA, CLTC, CNBP, CNNM2, CNOT3, CNPY2, CNPY3, CNPY4, CNRIP1, COL20A1, COL22A1, COL6A1, COL8A2, COL9A2, COLEC11, COMMD3, COPB1, COPS4, COPS6, COQ10A, COQ10B, CORO1A, COTL1, COX20, COX5A, COX7A1, CPB2, CPLANE2, CPNE1, CRB3, CRCP, CRCT1, CREB3L3, CREB3L4, CREBBP, CREBL2, CREBRF, CRELD1, CRHR1, CRK, CRLF2, CRLF3, CRTC2, CRTC3, CRX, CRYBA1, CRYZL1, CS, CSE1L, CSF2RA, CSF3R, CSKMT, CSNK1G1, CSNK1G2, CSNK2B, CSPG5, CSRNP2, CST1, CST3, CST4, CST6, CST9, CSTA, CSTF3, CT45A3, CTAGE4, CTAGE8, CTC1, CTDSP1, CTDSPL2, CTNNBIP1, CTSF, CTSK, CTSS, CTSZ, CTXND2, CXCL16, CXCR4, CXorf58, CYB5B, CYP2E1, CYP2S1, CYTH3, CYTIP, DALRD3, DAP3, DAPK3, DARS1, DAZ1, DAZ2, DAZ3, DAZ4, DCAF12, DCAF15, DCTN4, DCTPP1, DDAH2, DDHD2, DDIT4, DDX17, DDX21, DDX39B, DDX3X, DDX3Y, DDX43, DDX5, DDX50, DDX6, DEFB4B, DEGS1, DEMA1, DENND10, DENND1C, DENND2C, DENND4B, DENND5A, DENND6A, DENR, DERPC, DGKA, DHRSX, DHTKD1, DHX16, DHX30, DHX40, DIP2B, DIS3L, DKKL1, DMAC2L, DMC1, DMXL1, DNA2, DNAAF10, DNAAF2, DNAH12, DNAJB12, DNAJB7, DNAJC14, DNAJC22, DNAJC28, DNAJC8, DNAL1, DNASE1L2, DNMT1, DOC2A, DOC2B, DOCK6, DONSON, DOT1L, DPF2, DPPA3, DPPA5, DPY19L4, DPY30, DRD2, DSN1, DUSP16, DUSP21, DYNC1H1, DYNC1I2, DYNC2I2, DYNLT2, DYNLT2B, DYSF, E4F1, EAPP, EBI3, ECI1, ECM1, EEF1A1, EEF1AKMT2, EEF1G, EEF2, EEF2K, EFCAB13, EFCAB5, EHMT2, EIF1AD, EIF1AY, EIF2AK1, EIF2B2, EIF2S3, EIF3C, EIF3CL, EIF3J, EIF4G3, EIF4H, EIF5, ELANE, ELF1, ELF2, ELK3, EMC3, EML3, ENDOG, ENSA, ENTREP2, EP300, EPC1, ERBIN, ERGIC3, ERMARD, ERMN, ERO1A, ERP29, ESPL1, ETFBKMT, EVI2A, EVI2B, EVPLL, EXD1, EXOSC6, EXTL2, EYA3, FAHD1, FAM117B, FAM135B, FAM162A, FAM177A1, FAM180B, FAM181A, FAM186A, FAM216A, FAM219B, FAM220A, FAM241B, FAM32A, FAM76A, FAM78A, FAM90A26, FANCD2, FANCD2OS, FANCE, FBF1, FBL, FBXL20, FBXL3, FBXO24, FBXO28, FBXO34, FBXO45, FBXW2, FCGBP, FCN3, FDPS, FDX2, FEM1A, FES, FGF21, FGFR1OP2, FIMP1, FIRRM, FKBP5, FKRP, FLOT1, FLT3LG, FNBP1, FNBP4, FOS, FOXP3, FRG2B, FRMD8, FSTL3, FURIN, FUT1, GABPB1, GABPB2, GADD45B, GAGE10, GAGE12J, GAGE13, GAGE2D, GAGE2E, GAGE8, GAL3ST4, GALNT5, GANAB, GART, GATAD2B, GDF10, GDF11, GDF2, GDF9, GDPD3, GDPGP1, GEMIN2, GEMIN6, GFI1, GFRA1, GFY, GGA3, GGTLC1, GGTLC2, GGTLC3, GHDC, GHRHR, GINM1, GIT2, GJB1, GLE1, GLI2, GLIPR2, GLMN, GLS2, GLTPD2, GLUD1, GMCL1, GMEB1, GNAS, GNG3, GNGT2, GNPNAT1, GNPTAB, GOLGA6L10, GOLGA6L4, GOLGA6L6, GOLGA6L9, GOLGA8Q, GOLM2, GOLPH3L, GON4L, GP9, GPANK1, GPATCH11, GPBP1L1, GPC2, GPCPD1, GPN3, GPR108, GPR160, GPR174, GPR18, GPR183, GPR19, GPR3, GPX1, GRAP2, GRB2, GSPT1, GTF2F1, GTF2H1, GTF2H2, GTF2H2C, GTF2H2C_2, GTF2I, GTF2IRD1, GTF2IRD2, GTPBP6, GYG2, H1-3, H1-4, H1-6, H2AC6, H2AC7, H2AC8, H2AZ2, H2BC4, H2BC5, H2BC6, H2BC7, H2BC8, H2BC9, H3-5, H3-7, H3C4, H3C6, H3C7, H4C3, H4C4, H4C5, H4C6, H4C7, HACD3, HAMP, HAS3, HAUS6, HAX1, HCAR1, HCAR2, HCAR3, HCFC1, HCN3, HCRT, HECTD1, HELZ, HERPUD1, HES7, HFE, HIC2, HIF1A, HIGD1C, HILPDA, HINT1, HJV, HLA-DMA, HLA-DMB, HLA-DOA, HLA-DPA1, HLA-DPB1, HLA-DRA, HLA-G, HMGB4, HMX1, HNRNPA2B1, HNRNPA3, HNRNPCL2, HNRNPCL3, HNRNPCL4, HNRNPH1, HNRNPH3, HNRNPK, HNRNPM, HNRNPU, HNRNPUL1, HNRNPUL2, HOGA1, HORMAD1, HP1BP3, HPD, HPDL, HPS5, HSCB, HSD17B14, HSD3B2, HSDL2, HSFY1, HSFY2, HSH2D, HSPA13, HSPA1A, HSPA1B, HSPA1L, HSPA5, HSPBAP1, HVCN1, HYCC2, ICA1L, ICAM1, ICAM3, ICAM4, ICAM5, IER3, IFI30, IFI35, IFI6, IFNAR1, IFNAR2, IFNGR1, IFNGR2, IFT81, IGLL5, IGSF9B, IHO1, IKZF1, IL10RB, IL17RC, IL22RA2, IL23A, IL27, IL27RA, IL3RA, IL6ST, IL9R, ILF3, ILRUN, IMPDH2, INAFM1, INO80, INSL3, INSR, INSYN1, INTS13, INTS14, INTS5, INTS8, IPO7, IQCB1, IQGAP1, IRAG2, IRAK1, ISX, ISY1, ISY1-RAB43, ITCH, ITGA10, ITGAL, ITGB1BP2, ITM2B, IZUMO1, IZUMO4, JAK3, JAM3, JMJD1C, JPT1, JSRP1, JTB, KANK3, KANSL1, KASH5, KAT5, KAT6A, KATNA1, KBTBD11, KBTBD4, KBTBD6, KBTBD7, KCNH4, KCNJ4, KCNK16, KCNK17, KCNK9, KCNMB3, KCNQ3, KCNRG, KCTD20, KCTD7, KDELR3, KDM2B, KDM3A, KDM5D, KEAP1, KGD4, KHDC3L, KHDC4, KHDRBS1, KHSRP, KIF22, KIF3C, KIFAP3, KIFBP, KIRREL3, KISS1R, KLB, KLC1, KLF16, KLF2, KLF3, KLF6, KLHDC1, KLHDC2, KLHL15, KLHL23, KLHL27, KLLN, KLRB1, KLRC1, KLRC2, KLRF1, KLRF2, KMT2C, KMT2E, KMT5A, KNL1, KNTC1, KPNA6, KRI1, L2HGDH, L3MBTL2, LACTB, LAMTOR4, LARP4, LAT2, LATS1, LBHD1, LCE2C, LCE2D, LCE3A, LCE3B, LCE3C, LCE3D, LCE3E, LCE5A, LCP1, LDB3, LDHA, LDHC, LDLR, LEAP2, LEFTY2, LENG1, LEO1, LETMD1, LGALS9C, LIAS, LIMA1, LIMK2, LIN54, LINC02210-CRHR1, LINGO3, LITAF, LIX1L, LLPH, LMCD1, LMNB1, LMNB2, LOC112694756, LPAR6, LRCH4, LRR1, LRRC37A, LRRC37A2, LRRC39, LRRN4CL, LSM1, LSM2, LSM7, LSR, LST1, LTA, LTAP1, LTB, LTBP3, LY6G5B, LY6G5C, LY6G6C, LY6G6D, LY6G6F, LY6G6F-LY6G6D, LYRM7, LYSMD1, LZIC, MAG, MAGT1, MALT1, MAML1, MAN2B1, MANBA, MAP2K2, MAP3K12, MAP3K6, MAP4K5, MAPK3, MAPKAPK5, MAPT, MARCHF2, MARCHF7, MARK3, MARVELD3, MASTL, MAVS, MAZ, MBD3L1, MBLAC1, MBNL1, MBOAT7, MCAT, MCCD1, MCHR1, MCL1, MCM6, MCM7, MCMDC2, MCOLN1, MDC1, MED1, MED11, MED16, MED18, MED20, MEFV, MEIOB, MEIOC, MEMO1, MEPCE, METTL16, METTL18, METTL2B, METTL4, METTL5, MGARP, MGAT2, MICB, MICU1, MIDEAS, MIDN, MIF4GD, MILR1, MINDY1, MINDY2, MIP, MISP, MISP3, MIX23, MKNK2, MLEC, MLH3, MLLT11, MMACHC, MMP19, MMS19, MOB3A, MORN3, MORN4, MOSPD3, MPHOSPH8, MPHOSPH9, MPI, MPIG6B, MPV17L2, MRI1, MROH5, MRPL38, MRPL4, MRPS15, MRPS18B, MRPS21, MRPS7, MRTFA, MSH5, MSL1, MTA2, MTCH2, MTCL2, MTF2, MTIF2, MTO1, MTRFR, MUC2, MUC21, MUC22, MUTYH, MVP, MXD1, MYBL1, MYBPC1, MYCL, MYG1, MYL11, MYO1C, MYOM2, MYT1L, MZB1, N4BP2, NAA25, NACA, NADK, NAIP, NANOG, NANOGNB, NANOS3, NASP, NBPF15, NCF1, NCMAP, NCOA1, NCR3, NDC80, NDUFA7, NDUFAF3, NDUFB3, NDUFC1, NDUFS3, NDUFV2, NEIL2, NEK9, NELFCD, NEMF, NEU1, NF1, NFAT5, NFE2L2, NFE2L3, NFKBIL1, NFS1, NGRN, NIF3L1, NKAIN4, NKRF, NLGN3, NLGN4Y, NLRC4, NMB, NMNAT1, NMRK2, NOL7, NONO, NOP58, NOSIP, NPAT, NPC1, NPFF, NPIPB12, NPIPB13, NPIPB3, NPIPB5, NPIPB6, NPIPB8, NPIPB9, NR1D1, NRBF2, NRM, NRROS, NSF, NSMCE3, NSRP1, NT5C, NT5C2, NTF3, NTM, NUCB1, NUDT5, NUFIP2, NUP107, NUP160, NUP210L, NUP43, NUP85, NUSAP1, NUTM2A, NUTM2D, NVL, NYAP1, OAZ1, OCLN, OIP5, OMG, OOEP, OPCML, OPRD1, OR10C1, OR11A1, OR11H2, OR12D1, OR12D2, OR12D3, OR14J1, OR2A7, OR2B3, OR2J1, OR2J2, OR2J3, OR2Z1, OR4C11, OR4C15, OR4C16, OR4F16, OR4F29, OR4F3, OR4F5, OR4K1, OR4K15, OR4K2, OR4K3, OR4K5, OR4M1, OR4M2, OR4N2, OR4N4, OR4Q2, OR4Q3, OR5AU1, OR5V1, ORAI1, ORC1, ORC2, ORC3, ORMDL2, OSGIN2, OTUD5, OVOL1, OXTR, P2RX4, P2RX7, P2RY8, P4HTM, PABPC1L, PAGR1, PAK2, PALM, PALM3, PAN2, PANK2, PBLD, PCBP1, PCBP2, PCDH11Y, PCLAF, PCOLCE, PCP2, PCP4, PCYT1A, PDCD4, PDE12, PDE4A, PDE4C, PDS5A, PEAK3, PECAM1, PELI1, PELP1, PER1, PET100, PEX11B, PEX11G, PEX13, PEX39, PFAS, PFDN5, PGA3, PGA4, PHACTR4, PHAX, PHC3, PHF20, PHLPP2, PHOSPHO1, PHOSPHO2, PHOSPHO2-KLHL23, PHTF1, PI4K2A, PIAS4, PICALM, PIGB, PIGBOS1, PIGF, PIGV, PIGX, PIH1D1, PIK3C2A, PIK3CA, PIK3CD, PIK3IP1, PIK3R2, PILRA, PILRB, PIM2, PKD2L2, PKLR, PKN3, PLAC8, PLAT, PLCXD1, PLEKHA4, PLEKHJ1, PLEKHM2, PLIN2, PLIN3, PLPP5, PLPP7, PLPPR3, PLXNA2, PMS2, PNKD, PNMA1, PNN, PNO1, PNPLA6, PNRC1, PODNL1, POLA2, POLE2, POLG2, POLR3E, POLR3GL, POM121C, POTEB, POTEB2, POTEB3, POU5F1, POU5F1B, POU6F1, PPIA, PPIAL4D, PPIAL4E, PPIAL4F, PPIL3, PPM1E, PPP1CB, PPP1CC, PPP1R10, PPP1R15A, PPP1R18, PPP1R35, PPP1R3F, PPP1R42, PPP1R8, PPP2CA, PPP2R3B, PPP2R3C, PPP2R5A, PPP3R1, PPP4C, PPP6C, PPT1, PPTC7, PQBP1, PRAME, PRAMEF10, PRAMEF13, PRAMEF2, PRAMEF25, PRAMEF26, PRAMEF27, PRAMEF4, PRAMEF6, PRAMEF7, PRAMEF9, PRDX1, PRDX3, PRDX4, PRIMA1, PRIMPOL, PRKACA, PRKAR2A, PRKCI, PRORP, PRPF3, PRPF31, PRPF38A, PRPH2, PRPS1, PRR11, PRR13, PRRC2A, PRRG2, PRRT2, PRRT3, PRSS57, PRTN3, PRUNE1, PRY, PRY2, PSMA1, PSMA3, PSMA6, PSMB9, PSMC6, PSMD12, PSMD5, PSMD9, PSORS1C1, PSORS1C2, PSPC1, PSPN, PTAFR, PTBP1, PTBP3, PTCRA, PTEN, PTGES3, PTGES3L, PTGES3L-AARSD1, PTGR2, PTH2, PTP4A2, PTP4A3, PTPMT1, PTPN12, PTPN22, PTPN5, PTPRC, PTRH2, PURB, PUS10, PVRIG, PXDN, PXT1, PYM1, QARS1, QNG1, QPRT, QRICH1, R3HDM4, RAB10, RAB11B, RAB13, RAB1A, RAB3A, RAB3D, RAB42, RAB43, RAB5IF, RAB6A, RAB8A, RAB8B, RABEPK, RABGEF1, RAC1, RAD51C, RAD52, RAD9B, RANGRF, RAP1B, RAP2B, RAPGEFL1, RARS2, RASIP1, RAVER1, RB1, RBL1, RBM12, RBM14, RBM14-RBM4, RBM22, RBM3, RBM34, RBM39, RBM4, RBM47, RBM4B, RBM8A, RBMS2, RBMY1A1, RBMY1B, RBMY1D, RBMY1E, RBMY1F, RBMY1J, RBP3, RBP7, RBX1, RC3H1, RC3H2, RCAN3, RCC1, RCE1, RCL1, RCN3, REL, RELA, RESF1, RFC1, RFC2, RFX1, RHBDD2, RHD, RHOA, RHOD, RHOF, RHOH, RHOQ, RILPL2, RIMBP3, RIOK3, RIPK2, RIPOR1, RIT1, RLF, RLN3, RMC1, RMI1, RNASEH1, RNASEH2C, RND2, RNF168, RNF216, RNF24, RNF34, RNF4, RNPC3, RNPS1, ROM1, ROMO1, RPA2, RPAP2, RPEL1, RPIA, RPL10A, RPL13A, RPL27, RPL36AL, RPL7L1, RPL9, RPN1, RPP25, RPRD2, RPS11, RPS27, RPS27A, RPS27L, RPS28, RPS4Y1, RPS4Y2, RPS6KA1, RPS7, RPS9, RRAGA, RSBN1, RSL1D1, RSRC2, RSRP1, RTCA, RTF1, RTN3, RUFY1, RUFY2, RUMY3, RUMY4, RUNDC1, RUSC1, RWDD2B, RXFP4, S1PR2, S1PR5, SAA1, SACK1F, SAE1, SAMD1, SAMHD1, SAMSN1, SANBR, SAP25, SAPCD1, SARAF, SARNP, SART1, SASS6, SAT1, SAV1, SAXO5, SBK1, SBNO1, SCAI, SCAMP4, SCGB1C2, SCNM1, SCYL1, SCYL3, SDE2, SEC11A, SEC23A, SEC24A, SEC61A2, SELE, SELL, SEMA4B, SEMA6C, SEPHS2, SEPTIN1, SERF1A, SERF1B, SERPINC1, SERPINF1, SERPINF2, SERTAD2, SESN2, SET, SETD1B, SETDB1, SEZ6L2, SF3A2, SF3B1, SF3B5, SFPQ, SFXN4, SGK3, SGPP1, SGSM3, SH2D3A, SHLD1, SHLD2, SHMT1, SHOX, SHROOM1, SIRT1, SIRT5, SIRT6, SKA2, SLA2, SLBP, SLC11A1, SLC11A2, SLC16A5, SLC17A7, SLC1A4, SLC1A5, SLC24A1, SLC25A16, SLC25A17, SLC25A19, SLC25A20, SLC25A23, SLC25A33, SLC25A41, SLC25A45, SLC25A6, SLC26A8, SLC2A14, SLC30A6, SLC35A2, SLC35A3, SLC35B1, SLC39A1, SLC44A2, SLC44A4, SLC51A, SLC61A1, SLC6A18, SLC6A4, SLC71A1, SLC9A8, SLFN5, SLTM, SLX1A, SLX1B, SMAP2, SMARCC1, SMCHD1, SMCO1, SMCR8, SMG8, SMIM14, SMIM18, SMIM3, SMIM32, SMN1, SMN2, SMPDL3B, SMYD4, SNAPC1, SNN, SNRNP27, SNRNP35, SNRPC, SNRPD1, SNTB2, SNX32, SNX6, SON, SOS2, SOWAHA, SOWAHD, SP1, SP100, SP140, SP140L, SP3, SP7, SPACDR, SPAG4, SPAST, SPATA19, SPC24, SPDYE3, SPDYE5, SPEF1, SPG11, SPG7, SPINDOC, SPMIP10, SPN, SPOCK2, SPOUT1, SPPL2A, SPPL2B, SPPL2C, SPPL3, SPRY3, SPRYD4, SPRYD7, SPTAN1, SPTBN2, SPTLC2, SRGAP2B, SRGN, SRP54, SRPK1, SRPK2, SRRM1, SRSF12, SRSF7, SRY, SSB, SSH2, SSUH2, ST13, STAG1, STAG2, STAG3, STAR, STAT2, STAT3, STAT5A, STAT5B, STAU1, STH, STK11, STK17B, STK38, STOX1, STX12, STXBP2, STYX, SULT1A1, SULT1A3, SULT1A4, SULT2A1, SUMO1, SUMO2, SUSD1, SYCE1, SYCP3, SYF2, SYNDIG1, SYT11, SYT12, SYTL1, TAB2, TACC3, TAF1, TAF12, TAF6, TAF8, TAF9, TAOK1, TARBP2, TARP, TARS2, TASOR, TBC1D10B, TBC1D13, TBC1D3, TBC1D3B, TBC1D3C, TBC1D3D, TBC1D3E, TBC1D3G, TBC1D3H, TBC1D3I, TBC1D3L, TBCC, TBL1XR1, TBL1Y, TBX6, TCF19, TCF24, TCHP, TCP11L1, TCTA, TCTN1, TEAD2, TEAD3, TEFM, TEKT2, TERT, TESK2, TET1, TEX29, TFCP2, TFRC, TGIF2, TGIF2-RAB5IF, TGIF2LY, THAP9, THEMIS2, THRA, TICAM1, TIGD3, TIGD7, TIMELESS, TIMM13, TIMM17B, TIPE2, TIPIN, TLCD2, TLCD3B, TLDC2, TLE2, TLE5, TLE6, TM4SF19, TM4SF5, TM7SF3, TMBIM1, TMBIM4, TMC4, TMCO2, TMED10, TMED5, TMEM107, TMEM116, TMEM120B, TMEM129, TMEM156, TMEM160, TMEM187, TMEM191B, TMEM191C, TMEM201, TMEM202, TMEM205, TMEM212, TMEM39B, TMEM41B, TMEM50A, TMEM50B, TMEM69, TMIGD1, TMIGD3, TMOD3, TMOD4, TMPO, TMPRSS11E, TMPRSS9, TMSB4Y, TNF, TNFAIP3, TNFAIP8L2-SCNM1, TNFSF14, TNFSF9, TNRC6B, TNS1, TOE1, TOMM20, TOP6BL, TOR1AIP1, TOR3A, TP53TG3D, TPM3, TPM4, TPO, TPPP, TRABD2B, TRAFD1, TRAP1, TRAPPC14, TRAPPC6B, TRARG1, TRIM13, TRIM27, TRIM32, TRIM37, TRIM47, TRIM65, TRIP10, TRIP4, TRMT13, TRMT61A, TRNAU1AP, TRPM7, TSC22D4, TSEN34, TSNARE1, TSPAN11, TSPAN16, TSPO, TSPY1, TSPY10, TSPY2, TSPY3, TSPY4, TSPY8, TTC12, TTC9C, TTLL12, TTLL13, TUBB, TUBB1, TUBB4A, TUBB8B, TUBD1, TULP1, TULP2, TUT1, TUT4, TXNDC11, TXNIP, TYK2, UBAC2, UBAP1, UBAP2, UBAP2L, UBE2B, UBE2D3, UBE2K, UBE2L5, UBE2W, UBE2Z, UBE4B, UBR2, UBR5, UBTD1, UBXN1, UBXN2A, UBXN7, UGDH, UGP2, UGT2B17, UNC119B, UPF2, UPF3A, UQCC3, UQCRHL, UQCRQ, USF2, USP15, USP16, USP17L1, USP17L10, USP17L11, USP17L12, USP17L13, USP17L15, USP17L17, USP17L18, USP17L19, USP17L20, USP17L21, USP17L22, USP17L4, USP17L7, USP18, USP19, USP20, USP3, USP32, USP33, USP34, USP4, USP42, USP49, USP50, USP8, USP9X, USP9Y, UTP4, UTY, VAMP2, VAMP7, VARS1, VAT1, VCL, VCPIP1, VCPKMT, VCY, VCY1B, VHL, VIL1, VMO1, VMP1, VPS26A, VPS26C, VPS29, VPS33A, VPS54, VWA7, WBP2, WBP4, WDR11, WDR13, WDR19, WDR53, WDR5B, WDR6, WDR73, WDR81, WDR89, WEE1, WNK1, XAB2, XBP1, XG, XIAP, XKR8, XPNPEP3, XPO1, YIPF4, YJU2, YJU2B, YME1L1, YPEL3, YTHDF2, YWHAB, YWHAE, YWHAZ, ZBED1, ZBED6, ZBTB12, ZBTB26, ZBTB6, ZBTB7A, ZC2HC1C, ZC3H11A, ZC3H4, ZC3H7A, ZCCHC8, ZCWPW1, ZDHHC11, ZDHHC11B, ZDHHC12, ZDHHC19, ZER1, ZFAND5, ZFP36L2, ZFP69B, ZFR2, ZFTA, ZFY, ZG16, ZGLP1, ZIC2, ZIC5, ZMIZ2, ZMPSTE24, ZMYM1, ZMYM3, ZMYM4, ZMYND15, ZMYND8, ZNF136, ZNF143, ZNF148, ZNF157, ZNF185, ZNF20, ZNF200, ZNF217, ZNF260, ZNF263, ZNF280A, ZNF280B, ZNF3, ZNF346, ZNF358, ZNF367, ZNF383, ZNF408, ZNF410, ZNF432, ZNF433, ZNF44, ZNF442, ZNF443, ZNF461, ZNF48, ZNF488, ZNF490, ZNF555, ZNF556, ZNF557, ZNF558, ZNF563, ZNF564, ZNF566, ZNF567, ZNF57, ZNF585A, ZNF585B, ZNF609, ZNF624, ZNF625, ZNF688, ZNF689, ZNF705D, ZNF705G, ZNF709, ZNF747, ZNF75A, ZNF763, ZNF764, ZNF768, ZNF77, ZNF771, ZNF774, ZNF780A, ZNF780B, ZNF785, ZNF791, ZNF799, ZNF821, ZNF841, ZNF844, ZNF875, ZNF878, ZNRF2, ZRSR2, ZSCAN21, ZSWIM4
